Source: Rummagene, which extracts columns of genes from supplementary tables. Genes are given as human symbols even where the study used another organism, and not in the table's order.

Genes (11): CNP, CSPG4, GAPDH, JAK2, MBP, MRC1, NEFH, NEFL, NEFM, STAT3, TERT
Column: 12035_2021_Article_2568.nxml--Antibody
Caption: as fresh corpus callosum tissues were extracted using a protein extraction kit (Best Bio, BB-**3**)  Primary antibodies used in experimentsIL-1βTNF-αiNOSTGF-βCD206TERTMT1P-JAK2JAK2p-STAT3STAT3CNPaseMBPPLPNG2NFHNFMNFLβ-actinGAPDH

Paper: PMC8639545
